Source: Rummagene, which extracts columns of genes from supplementary tables. Genes are given as human symbols even where the study used another organism, and not in the table's order.

Genes (273): SERPINA12, DMKN, KRT9, APEH, DSC1, SPINK5, LMNA, KRTAP9-9, EIF6, VCL, HSPA2, ACTN1, HSD17B4, IMPA2, KRT80, GGH, KRT10, RACK1, KRT8, CPA4, GBA2, LCE3D, RNASE7, NCCRP1, PSMB5, ANXA2, EEF2, GAPDH, S100A11, DSC3, KRTAP9-3, GOT1, KRT2, S100A3, CDSN, NPM1, FLG, HEPHL1, GGCT, LGALS7, EEF1A2, AZGP1, KRT75, PSAPL1, GDI2, YWHAE, GNAS, SPRR1B, ANXA1, ALB, H2BC1, KRT32, KRT73, SPRR2G, KPRP, GLRX, PKM, NUDT5, LCE1F, ME1, SERPINB8, CALML3, PLA2G4E, CST6, PCBP1, KRT25, AHNAK, ARG1, S100A7, GDPD3, KRT4, CTSA, LCE2C, KLK7, PPIA, NEU2, GSN, HNRNPK, AHCY, HSP90AB1, KRT72, KPLCE, ENO1, KRT77, ALOXE3, SMPD3, CDA, S100A9, CTSB, SPRR2F, VAT1, TGM1, KRT28, ALOX12B, KLK5, S100A2, EEA1, ASPRV1, PEBP1, PGAM1, GSTP1, ACTBL2, KRT6A, ACP3, SPTBN2, TPI1, LRRC15, KRT24, HSP90AA1, ALDOA, TALDO1, EPS8L1, CRCT1, HRNR, KRTAP10-10, LORICRIN, GSDMA, CKMT1A, IDH1, CAPZB, VSIG8, KRT82, POTEE, CNFN, DYNC1H1, KRTAP13-2, PRDX1, FLNA, HSPA1A, LCE2A, HSPB1, TYMP, NPEPPS, DCD, A2ML1, PLCD1, KRT86, CSTA, TUBA4A, KRTAP3-1, TGM5, KRT15, IDE, BLMH, LCE2B, TRIM29, ANXA7, SERPINB12, DSG4, PLCXD1, LCE1A, SERPINB2, ESYT3, CKAP4, FLG2, FLNB, GDA, YOD1, DSP, EVPL, KRT19, PKP3, KRT7, KRT85, CAT, DSG1, HSPA8, NKPD1, LCN2, TUBB4B, CALML5, KRT14, HSPD1, LGALS3, HNRNPA1, KRT35, POF1B, KRT74, HSPA5, SDR9C7, SERPINB13, YWHAZ, S100A8, PNP, STS, ANXA4, CLTC, PSMA6, SFN, PLD3, TPM1, SBSN, WFDC12, PSMB1, MYH14, ACTN4, KRT38, LGALSL, SERPINB3, FABP5, H1-4, KRT84, ECM1, KRT36, BAIAP2, S100A16, FASN, ALAD, UBA52, GRN, CTSV, KRT40, TXN, S100A14, KRT1, VDAC2, KRTAP3-2, SERPINB7, CAPNS2, KRTAP2-3, PRDX4, IL36G, S100A10, CANX, KRT12, CASP14, KRTAP1-5, CRABP2, KRT31, ALDOC, PSMA7, MYH9, KRT39, PSMA1, KRT16, ASAH1, IQGAP1, HNRNPA2B1, RO60, KRT23, FAM25A, LCP1, PLEC, KRT78, IL37, VCP, PRDX2, PKP1, SERPINB5, HAL, PPL, KRT13, KRTAP16-1, CAPN1, HEXB, PAICS, PSMB7, JUP, YWHAQ, IVL, RPN1, CPNE3, KRT79, LDHA, PMEL, EZR, LCE2D, MDH2, RAB10, PGK1, EPPK1, PRDX6, TGM3
Column: pone.0283619.s003.xlsx-WeightedClustersNKold_Scaffoldv-Unnamed_1
Caption: but no or few exclusive peptides were omitted from the analysis. As listed in **S1 Table**  Weighted spectral counts in samples collected from FFA, AGA or control (CON) samples.(XLSX)  Click here for additional data file

Genes (72): IDH1, CAT, KRTAP10-10, KRTAP13-2, SPRR2G, KRT86, CALML3, LCE2C, TXN, BLMH, KRT38, PLCXD1, KRT36, DSG4, S100A9, PRDX6, HSPA2, KRT19, LCE2B, RO60, LGALS3, PSMB7, KRT75, YWHAE, GAPDH, KRT35, SERPINB7, LGALSL, GSDMA, STS, S100A8, LCE1A, SERPINB12, S100A2, S100A3, PKP1, KRTAP9-9, KRT16, KRTAP16-1, KRT77, S100A7, KRT85, KRT82, TUBB4B, SFN, PEBP1, KRT32, LMNA, H1-4, GDA, HSPD1, KRT4, KRT40, HSPA8, KRTAP9-3, ALOXE3, CAPNS2, KRT39, YWHAZ, KRTAP2-3, KRTAP3-1, PSMB5, KRT31, SERPINB3, PLCD1, KRT84, VSIG8, PRDX4, LCE1F, GDPD3, LRRC15, HAL
Column: pone.0283619.s005.xlsx-FH_FFAvCon-Unnamed_4
Caption: males being on average 5–6 times that in samples from females (Table 1 and **S3A Table**)  Two-way statistical comparisons using the weighted spectral counts from S2 Table.(XLSX)  Click here for additional data file

Genes (8): YWHAE, PSMA6, LRRC15, FLG, KRT84, KRT36, PSMA7, YWHAQ
Column: pone.0283619.s005.xlsx-AGA_SCvFH-Unnamed_4

Genes (16): ACTN1, H2BC1, KRT35, ACTN4, LGALSL, KRT85, KRTAP16-1, HSPD1, KRT36, KRT31, POTEE, EEF2, KRT86, PPIA, TUBA4A, KRT32
Column: pone.0283619.s005.xlsx-FFA_SCvFH-Unnamed_4

Genes (27): KRT35, DSG4, KRTAP2-3, KRT86, FLNB, KRT75, KRT36, VSIG8, KRT40, GSDMA, LRRC15, ARG1, PSMA6, YWHAE, LGALS3, KRT38, KRT85, PSMB5, KRT82, BLMH, CAT, KRT84, KRT39, SERPINB7, KRT32, SPRR2G, KRT31
Column: pone.0283619.s005.xlsx-FH_FFAvAGA-Unnamed_4

Genes (22): HSPA2, LGALS3, KRT35, KRTAP16-1, KRTAP3-1, PSMB7, VSIG8, KRT36, KRT40, KRT85, DSP, KRT82, BLMH, DSG4, KRT86, SPRR2G, CALML3, KRT39, KRT31, KRT38, KRT32, LMNA
Column: pone.0283619.s005.xlsx-SC_FFAvAGA-Unnamed_4

Genes (241): JUP, FLG2, SERPINB2, GSTP1, MYH14, EIF6, IL37, ANXA2, PGAM1, CKAP4, KRT15, DSG1, KRT85, PSAP, CASP14, AHNAK, PRDX2, RO60, HARS1, GGH, SBSN, S100A14, CPA4, CST6, RNASE7, SERPINB5, BKGD, EEF2, GRN, KRT17, EEF1A1, TALDO1, KPRP, LGALS3, MDH2, KRT6B, KRT39, KRT38, NCCRP1, CAPNS2, VSIG8, KRT5, CAPZB, ARG1, KRT33B, KRT13, KRT6A, KRT9, ACP3, KRTAP11-1, IL36G, PLEC, PRDX1, CALML3, TGM1, RACK1, PSMB1, IGLL5, KRT10, WFDC12, NKPD1, ACAT2, LGALS7, PKP1, CANX, KRT4, KPLCE, SERPINB13, GDI2, USP7, GNAS, KRT1, RPS27A, PSMA6, PMEL, KRT79, KRTAP3-1, CRCT1, CALML5, DSG4, RALA, VCL, ENO1, ALOXE3, AHCY, CSTB, RAB10, SERPINB3, PSMA1, HSPA1B, DSP, PNP, EHD1, CTSB, KRT16, VCP, VAT1, KRT81, VDAC2, EPS8L1, ASAH1, CPNE3, ALDOA, PSMA3, IVL, PLA2G4E, PSMB7, KRT78, S100A3, KRT71, LMNA, KRT80, ANXA1, PSAPL1, IMPA2, ESYT3, KRT40, PPL, ECM1, GSDMA, HSPB1, SELENBP1, ALDH3A2, RPN1, PSMB5, GSN, DSC3, GOT1, SDR9C7, CFL1, TKT, NEU2, ANXA7, SPTBN2, DAD1, MYL6, LDHA, GLRX, EPHX3, HSPA5, YOD1, ACTN4, LGALSL, CTSA, KRT83, POF1B, KRT86, KRT32, KRT14, FLNA, SERPINB4, HEXB, NPEPPS, A2ML1, S100A11, PSMA7, GDPD3, PLCXD1, KRT25, PKP3, ME1, LCP1, CTSD, KRT31, GDA, SMPD3, S100A16, HRNR, KRT82, KRT77, TUBB4B, KRT33A, S100A9, TPI1, GGCT, SERPINB12, YWHAZ, CRABP2, BAIAP2, DSC1, FLG, ALOX12B, KRT2, PEBP1, KRT35, PSMA5, CTSV, AZGP1, CNFN, CSTA, DMKN, BLMH, CDA, GBA2, KRT23, HSPA8, TGM3, HSD17B4, SOD1, PAICS, KRTAP16-1, LCE6A, ANXA11, ALB, CAPN1, PGK1, CLIC1, MYH9, CAT, GNA15, IDH1, FABP5, NPM1, GAPDH, AGA, TYMP, S100A7, TXN, ELMOD1, EVPL, DCD, VDAC1, KRTAP9-3, SPRR1B, H4C1, RAB7A, SERPINA12, ANXA4, NUDT5, SFN, S100A8, ALDH9A1, TGM5, IDE, SERPINB8, PSMA2, HNRNPA2B1, HAL, PPIA, S100A10, HSP90AB1
Column: pone.0283619.s004.xlsx-S3_Table-S2_Table_Estimates_of_relative_protein_amounts_in_samples_using
Caption: of their top 3 peptides. Normalized values for the different categories are given in **S2 Table**  Estimates of relative protein amounts in samples using label-free quantitation.(XLSX)  Click here for additional data file

Genes (242): VDAC2, ALDH9A1, DMKN, HSPA5, SFN, KRT33B, VCP, IGLL5, KRTAP9-3, KRT38, TGM3, ACAT2, ALOXE3, FLG2, KRT80, NCCRP1, ANXA1, PKP1, S100A8, KPRP, CALML5, HSPA8, RO60, VDAC1, H4C1, RACK1, YWHAZ, KRT10, ACTN4, KRT16, SOD1, ANXA7, CDA, GAPDH, ALOX12B, PSAP, CSTB, PSMA5, CAPNS2, PRDX1, LGALSL, BKGD, H2BC5, PPL, HARS1, SERPINB4, KRT39, S100A3, KRT32, ME1, PEBP1, LMNA, CFL1, RAB7A, KRT2, CLIC1, S100A11, KPLCE, CTSB, S100A10, EPS8L1, ELMOD1, KRTAP3-1, RPN1, SERPINB13, KRT23, NPEPPS, FABP5, AHNAK, IL36G, KRT83, UBB, ANXA11, PSMA6, S100A9, CRCT1, CST6, EHD1, PLA2G4E, CRABP2, PSMB5, BAIAP2, ACP3, DCD, KRT33A, GGCT, ARG1, IDH1, PSAPL1, RALA, SERPINB3, PSMA2, LGALS7, KRT85, GNA15, MYL6, RNASE7, KRT15, PRDX2, MYH14, EEF2, USP7, ALB, RAB10, PSMB1, PMEL, VCL, CNFN, PKP3, VSIG8, SERPINB8, GBA2, TXN, SMPD3, DSP, SBSN, MYH9, S100A7, CTSV, FAM25C, ALDOA, MDH2, KRT71, HAL, SPRR1B, KRT13, LCP1, A2ML1, GSTP1, LGALS3, DSC1, KRT17, GSDMA, CKAP4, DSG4, WFDC12, SELENBP1, CANX, HSPB1, KRTAP11-1, NPM1, TYMP, KRT40, CAPZB, ANXA4, KRT31, YOD1, BLMH, ASAH1, GNAS, CTSA, IDE, IMPA2, KRT35, TGM1, PSMA3, CSTA, GLRX, HRNR, KRT77, PGK1, PSMA7, LCE6A, GSN, TPI1, KRT5, ECM1, TKT, GDI2, PPIA, EEF1A1, TUBB4B, DSC3, KRTAP16-1, NEU2, DSG1, AHCY, S100A14, POF1B, NUDT5, S100A16, IVL, TGM5, JUP, ENO1, GRN, PLEC, KRT6A, NKPD1, AZGP1, ALDH3A2, CAT, VAT1, KRT1, FLG, KRT79, IL37, PLCXD1, CALML3, CAPN1, TALDO1, KRT25, SERPINB12, GDPD3, PAICS, CPA4, KRT9, GGH, LDHA, GOT1, HNRNPA2B1, CPNE3, HSP90AB1, PSMA1, SERPINB2, SPTBN2, ANXA2, EPHX3, KRT14, KRT4, SERPINB5, FLNA, KRT82, KRT6B, KRT81, EIF6, HSD17B4, PSMB7, KRT86, HSPA1B, KRT78, DAD1, CASP14, SERPINA12, SDR9C7, CTSD, PGAM1, ESYT3, HEXB, PNP, EVPL, GDA
Column: pone.0283619.s004.xlsx-S3_Table-Unnamed_2; pone.0283619.s004.xlsx-S3_Table-Unnamed_4

Paper: PMC10065298
